Paper: PMC7171765
Gene lists read by software from the paper's tables and supplementary files (Rummagene). Names were converted to human gene symbols, whatever the organism studied; row order is not kept.

Column: 12863_2020_Article_852.nxml--Up_Down
Caption: The top 5 up- and down-regulated genes ranked by FDR are listed in Table **3**  List of the top 5 significantly up- and down- regulated genesUpSLC16A2aMARCHF1VMP1ASCC1ENSSSCG00000034656LOC110255961ZNF646DBPZNF346TNFAIP6ACPPRXFP2IL15ENSSSCG00000037324WC1CDH4ECHDC3RTN4R
Genes (13): CDH4, VMP1, ECHDC3, TNFAIP6, IL15, RTN4R, ASCC1, ZNF646, MARCHF1, RXFP2, ZNF346, ACP3, DBP
